Paper: PMC11127974
Source: Rummagene, which extracts columns of genes from supplementary tables. Genes are given as human symbols even where the study used another organism, and not in the table's order.

Column: 42003_2024_6325_MOESM4_ESM.xlsx-Sheet_2_a-Unnamed_17
Genes (1522): GZMA, ACKR1, ASL, TENT5C, TLNRD1, CRYZ, STX6, GRIP2, MSANTD1, CIB1, CNTRL, MARCO, KLF6, CFAP119, CORO1A, SLC37A3, ARPC4, CIDEC, SFRP2, VAT1, XPO6, CYTH4, HLA-DMA, SLC2A4, VWA8, TBCB, SST, TAGLN, DOK4, JOSD2, RNF157, DCAF12, CD151, PRAMEF5, VPS28, CTSK, DDOST, UPF3A, TMEM53, NT5C1A, SPSB4, FAM162B, TLL2, MBP, FLNA, CHEK1, WNT4, DOK3, UBE2Z, PKD2, ACTL7A, TNFSF12, TRMT61A, FANCD2, LENG9, CDH1, PANK1, LTBP4, ARHGAP25, ODF2L, SEC61B, RPS17, CASP4, PEG10, COL1A2, FYB2, CCDC80, RNPC3, AMPD2, DSEL, KCNC4, SHCBP1, SAMD4A, SACK1D, TNFRSF13B, ATP8B2, OSBP2, OAZ1, NLRC3, TSSK3, TIMP4, CIROZ, TWSG1, YDJC, PLAU, GPATCH8, CDCA8, SLC9A9, AGRN, GPR17, MBD3L3, PDXDC1, CBR3, PSME2, PABPC5, ACVRL1, CCDC8, FBXO40, OXTR, CCN2, GID8, GLIPR1, PPP1R3G, TOX, TCEAL7, DHX58, RGS3, PLD1, SYT1, AGPAT3, PCDHB3, SPP1, ADIPOQ, ATOH8, ESR1, TRAPPC3, CFI, ART5, PPP1R18, ACOT9, ACER3, CCL5, RIMOC1, DALRD3, ADORA1, SLC25A30, ANXA2, APOBEC3G, RACGAP1, TEP1, DMGDH, ALDH1L1, FFAR2, ACTC1, PHF19, PUM3, COL5A1, CARMIL1, TCF7L1, ARMC2, YWHAQ, FRMD8, PRTFDC1, NAP1L3, TPRX1, PTK7, L2HGDH, SRPX, TMSB10, MS4A14, CPT1C, EBF2, GIT2, NEK3, HSFX1, ESRRB, CYP3A43, USP6, APEX2, TMEM45A, PLCL1, MTA2, SESTD1, PLGLB2, TP53I3, CCR3, PRRG4, VDAC3, HEG1, PYGB, LGMN, BCR, ELF2, HDC, DENND2C, MFAP4, RAB6C, ARF3, MGST1, LCK, ZNF728, CNTN3, TMEM26, SIGLEC14, SPAG7, PRAMEF14, PRAMEF7, FAT1, SYTL2, SS18, HCLS1, RAI14, LIX1L, BOK, ZNF324, ACTB, ACTR3, FDXR, EPS8, KLF4, CHAD, MAN1A1, LITAF, RNF40, SLC35C1, RIC8A, SNX17, SACK1B, DERPC, USHBP1, COL4A2, RAI2, PRDM10, EDIL3, PRAMEF12, OTUD4, GNB4, ITM2C, CALML6, GALNT16, PTGIR, DAPK1, CETN2, TGFBI, GXYLT2, PZP, PDZD11, SLAMF8, MTG2, CDC25B, SEPTIN11, CAV1, GAL3ST4, MVB12A, COL8A1, ATF5, CORO1B, VASH2, UCP1, CD248, LOXL2, MTA3, CD70, CAPN2, SLC26A9, TUBA1A, ZNF658, MEOX2, TMC8, HPRT1, CA5B, TUBB6, UGGT2, DYNC2H1, DENND5A, STK32B, FBXL2, PBK, SIT1, CD164, ADGRG5, CADM3, PSTPIP1, ZNF525, PYCARD, FAIM2, NODAL, LRRC20, NUTM2A, OSBPL1A, SYNDIG1, ZNF33A, CLK3, KIAA1755, THBS4, PTGFR, LOC128706665, GREB1L, SGMS2, PRKAR2B, UNC119B, OGN, CORO1C, ASAP2, AFAP1, CECR2, PABPC1L, GNAI2, TMSB4X, BEX3, TMEM52, KIF11, DHODH, APOB, FAM131B, NMUR1, NPY1R, PARP9, PXDN, GPR137B, CREBBP, TMEM176B, PROS1, NIPSNAP1, ZNG1F, PSMG3, CHRND, PHF7, MICAL1, NEK9, PCDH18, RUBCNL, MAP10, TWIST2, ZNF343, PRR33, PTPRF, TTF2, PFN1, TSTD1, KCNN4, STAT6, BAG1, IFNA7, GNAL, SRPX2, ANKDD1A, TGIF1, CAPN8, COBLL1, TCEAL8, RILPL2, FHIP1A, DYNLT3, CDK4, BEAN1, NT5DC2, CEP170, FSD2, BIRC5, TSKU, RAB27A, MS4A4A, XKRX, CRYBG3, ACTA2, MYL4, HK3, GLS, GALNT7, FKBP10, LRCH1, NCF4, APRT, RYBP, LDOC1, TRIM63, ATP1A1, CAV2, IRF9, IFI27L2, SLC11A2, TYMS, WDSUB1, TRIM51, PSMB8, LRRC49, GNB1, HEY1, SOCS3, ATP2A3, DTX3L, CYP26A1, RASSF2, ALG13, ALDH18A1, LBH, PRAMEF9, TMED9, CEACAM1, CYS1, KIRREL1, ANTXR1, RSKR, STX10, MAPT, C1D, CFAP53, ENPP5, FAM50B, SLC29A3, CFAP184, ODAD4, SLC37A1, ZNF761, GNG12, SEC23B, SOD3, SLC34A2, CDKN1A, ADAMTS5, GAS7, PGM1, EIF1AX, PMM2, PRELP, LAPTM5, SH3GL3, LGALSL, SOWAHD, CHAMP1, LRP1, MYOF, FLNB, TNFSF14, STAT5A, CCDC83, PRAF2, CD177, NUP93, GAS1, BEND5, COL4A1, PRAMEF11, ARHGDIG, CPHXL2, DIRAS3, LIMA1, SOX13, VIT, THY1, PGF, MICAL3, LRRC30, VASP, FANCF, EMP1, CES3, SOWAHC, EFCAB7, ACP5, PLA2R1, RAB34, CLCN1, DNAJC10, NR2F2, CNRIP1, SH3BGRL, CHFR, FAP, LAMB1, MYO1B, CNKSR2, DNHD1, BCAS4, DNASE1L3, LOC728392, CDC42EP5, APMAP, RPS9, THBS3, TRAF5, PAPSS1, ELMOD1, C3orf70, PTMS, UBALD2, INPP5J, CASP7, GBP2, ZFP28, RSU1, CDH6, SPON2, ARHGAP22, GALNT17, CD44, SIVA1, HDGFL3, COL16A1, HIF1A, ZBED6, TOX4, FXYD6, ZNF28, FSTL1, COL4A4, PABPC1, ANKRD23, H3Y1, PEBP4, MIX23, PTHLH, KYNU, RGCC, HM13, ADM5, SGCA, ARHGEF4, P4HA2, ADAM7, GPR157, SQLE, HIF3A, UNC45A, IQGAP1, RAB32, TNFSF15, PLEKHG1, FAM171B, ARPC5, ACOT1, C1orf116, CBLL1, FIZ1, ALDH3A1, IGFBP7, GNG2, TPGS2, CSRP1, LY86, PRAMEF27, NEU3, ETV5, ELOVL1, GP1BA, ATL1, GDF10, CRABP2, ITGB2, AMY2B, CYB561D2, SPATA19, COL4A3, MSN, PCDHB2, SCARA5, NT5E, TAPBP, ASB14, MAPK12, CTSS, BTN3A2, FADS1, UBLCP1, MRC2, PTPRD, BTK, TIFAB, DNAJC5B, TIMELESS, RASAL3, CILP, ANGPTL5, DEFB129, FAM227A, NTN1, RIC3, TIMP2, TSPAN4, RIPOR1, DDAH2, RAB31, RBMX, RBM28, RBBP8, CLIC5, ZNF600, CD82, SLC35D2, TPP1, TAGLN2, SPESP1, TMEM35A, RCE1, CCN3, LPP, TRIM5, HACD4, LARP4B, EBF1, SELP, ARHGAP17, SIX5, FGD5, FYN, ACTG1, LGALS12, NCAPG, PNMA1, SBNO2, TMEM176A, E2F2, LOXL3, PRSS35, PDIA4, EIF4A1, RAD18, NTRK2, EBLN2, GH2, LAMTOR4, PPP1R12B, MYL6, ACMSD, FN3K, WLS, SLC75A1, AIP, GLIPR2, INPP5F, ISYNA1, DHRS11, SDSL, PRKACA, BUB1B, ENTPD5, TTC14, SLC39A11, TMEM201, FRMD4A, SRSF8, ZNF445, CLN5, MAGED4, RNASEK, PHGDH, ITGA11, NFRKB, SYN2, ZFP69, CYB5R5, PICALM, IFNA4, PAPLN, MN1, MEX3B, CKS2, VAMP1, DRAM1, MEDAG, DBNL, RAB22A, HPN, PRUNE2, COTL1, NNMT, ACTMAP, SECTM1, RASSF5, PRRX2, SPTBN1, LGALS2, FAHD2B, AXL, GLTP, PLTP, BFSP1, SPTLC2, ST3GAL4, EIF5A2, STAB1, CSKMT, ORMDL2, RPN1, CHRDL1, GUCY2C, HLA-DQA1, PRKX, TRMT44, PLEKHF1, SYBU, PLVAP, CCND2, XKR4, DTYMK, ARHGDIB, MED24, KCNE4, MANBAL, DDAH1, IER3, RGS9BP, TFEB, COPRS, KRT7, TMEM179B, DDC, DYRK1A, PFKP, ABCC6, ADD1, TCF7L2, PNMA8A, TSHB, CDKN2A, ADGRA3, MAN1B1, LPAR1, SLX4, DLG3, UBE2Q2, TNFRSF1B, ZMAT3, ADAM15, BCAM, TNFRSF19, GBP1, DCLK1, SETBP1, IRAK1, EPB41, CDHR4, S100A10, PLEKHA1, C1S, PHKG1, SCRN1, SUMF1, KLHL36, TMEM171, NPC1, IKBKB, CENPH, SLC29A2, CBL, PENK, DOK7, ATP1B3, RUVBL1, FERMT2, CEP15, RHOB, NCAM1, HOXA11, EPSTI1, PLAAT4, C8orf82, SLC2A3, SNX7, RPL22L1, SGPP1, C2, C1QTNF12, FAM180B, ETS1, NTM, KCND1, CCDC9B, RAP1GDS1, ZNF35, TMEM135, PARVA, ARL4C, STXBP2, ACKR3, EIF4A3, GNAQ, RGS13, CEP85, AIF1, APOL4, VASN, LGALS1, HSPA5, NYAP2, SORBS2, CCNA1, MGAT2, USP11, ARRB1, FOXC1, ADH1C, BTBD9, PID1, ARMC10, GTF2IRD1, STEAP2, PSD3, HCAR2, CNNM3, LZTR1, SHKBP1, FBN1, MTPN, MAST3, OS9, GPLD1, DOCK2, MACF1, RXRA, GTF2E2, DDR2, MEST, IFI27, PELI2, ITPR1, PAMR1, EZH1, FCER1G, ZNF827, FBLN7, GPR132, TRIM22, FUT8, C1QL4, MYH3, TMEM132C, CPNE8, RCC1, MERTK, ANLN, RGS1, CTTNBP2NL, GFUS, CNGA1, NFIX, ARL3, IFNLR1, SESN3, TRIM59, SPRING1, CALD1, SRRM2, NTN4, LMNA, ARMCX1, FAM216A, SPRR4, ENAM, TADA3, PRCP, GLT8D2, MYO1H, ELOVL6, PLA2G4A, UBE2L6, SLC35E2B, NUMBL, CDCA7L, STOM, CHST15, SDCBP, ADD3, REV1, ARHGDIA, PLCXD2, IL1RAPL1, UBAP1, TESK2, PTGS1, GFPT2, CD8A, NPTN, RBBP9, NOX4, KCNK9, TIAM2, IL34, CCDC167, SERTAD4, ADA, SLC26A3, HLF, ATP8B4, VSIG10L, LYZ, MPEG1, ZCCHC18, DBP, TIMP3, S100A3, FAM24B, RETREG2, SHISA5, TNIP2, ABCC1, STT3A, TSPAN2, LIF, FAM171A1, AMPD1, C1QTNF4, NGFR, CNNM4, HMOX2, MPV17L2, PRAMEF19, ZNFX1, SLC22A17, HIGD1B, GOLGA8T, KIF3B, CCDC6, PRAMEF6, NKAIN3, NANOS1, SF3B5, BIN3, MASP2, TCIRG1, CYBRD1, EIF4G1, BRD2, NR3C2, SEC14L5, GPM6B, LPCAT4, ATP11C, PLIN1, FHOD3, AHR, CYFIP1, MACO1, MT1M, SNX18, PI4K2A, BEX1, GLB1L, KLHL38, MFSD12, ARSD, SCPEP1, OXNAD1, UNC93B1, NECTIN2, CD47, PTGER3, LASP1NB, HSD17B11, ASB10, NCOA7, ITGB3, LGALS3BP, TLCD5, PPL, LAMA2, NAP1L2, CKLF-CMTM1, FADS3, ACTG2, ZSWIM6, HNMT, CLU, VWA5A, SLC9B2, GREB1, TPSB2, FUT5, IFIT5, MBD3L2, UBAP1L, SIM1, PPT1, CERS5, PINX1, PIF1, CLTC, TPM4, CD109, ZNF552, C1QB, LSM12, PLXNB2, SPDYE12, C11orf96, SLC43A3, SPDYE18, CDC20, IL10RA, KCNAB1, LFNG, CAMK1D, MSR1, CDK14, RAB11FIP5, MS4A7, FBXO5, RORC, KPNA2, NMB, PRAMEF26, SYT11, MYO1E, NANS, KIAA1614, TMEM238, AMIGO3, TRIP10, HCK, KRT25, OLFML2B, TSHZ2, PEPD, PBX4, PPM1M, PPIB, GAB1, MYO1G, C1QC, CMTM1, TKFC, TAF11L12, ADGRL2, CGNL1, NR1H4, SCN1B, TYRP1, ZBBX, CACNA1S, CXCL10, SAE1, ARHGAP1, STMN3, H4C9, ADSS1, SLC38A10, DNMT1, DPY19L3, TNXB, FJX1, LINGO4, CDC7, CHCHD3, TAC3, CHRD, SLC25A14, CSRNP2, P3H3, AK4, ABRACL, COL4A5, GSDMA, PALM, OLFML1, RERE, MPZL1, BCL2L1, MRC1, ZNF329, KRTAP19-3, NQO1, GPX8, COL12A1, GCH1, PDCD6, PRKD1, RERGL, CASP1, C3, OSTF1, KIAA0513, IQCF5, PHLDA2, POLH, STK39, TTLL7, RND3, MARVELD1, SLC71A1, ART1, CNNM2, SLC2A10, CREG1, TRIM49D2, KDM5B, SULF1, USP5, MLF2, FBXO33, AQP4, CRIP2, ATP1B1, A1CF, WHR1, CPA3, MRPS21, IFT172, RAB8B, ID4, PRAMEF4, NOVA1, ARHGAP45, CD209, KIF5C, PDE8B, ELOVL3, EEIG2, TASL, BUD31, BCKDK, ELN, ADGRL3, MPPED2, RNF26, TRIM21, CIDEA, CFAP126, EBI3, CEP350, DUSP26, TOP2A, GPC3, IRF8, C3orf49, CRISP2, C1orf54, SYT13, MGP, LCP1, PAIP2B, NMI, CLBA1, GEM, CERS3, ITM2A, SLC6A1, GPR176, SND1, EMC6, IGF1, ABLIM2, ATXN7L2, ERGIC3, POSTN, CD48, POGLUT1, ELANE, SEC61A1, SLFN11, CD24, TXNDC5, CSNK2A2, GLB1, LACC1, CTSZ, SARDH, PAX6, LEP, LPIN2, ATF6, EPB41L3, SFRP1, LEUTX, LOC124904542, CD99, MMRN2, BSCL2, LIPA, ECM2, SPTAN1, MAL, PRMT2, SELPLG, AEBP1, GTF2IRD2, HNRNPCL2, CRTAP, TACC2, PRELID1, ARPC1B, TRIM26, MUC22, PEF1, PGAP4, LOC122513141, TFPI, DEFB103A, USP3, SLITRK3, SH2D4A, PLS3, UBE2J1, ZDHHC1, KCNC1, ANO9, NUP210, C13orf42, ARL13B, SIMC1, FST, SLC15A3, KCNJ3, CCL21, TANC1, ACOT7, LZTS1, CMTM6, TCEAL9, UQCC5, MYLK, C14orf119, LASP1, CNN1, LRRC57, DDN, KLB, ARL6IP5, TRIM36, PIK3CD, ASB18, MAPRE1, RBM38, CCER2, PRICKLE2, FSTL3, CALR, CALHM2, DBN1, ARHGEF16, KCNJ11, AP5Z1, SLIT3, DOK2, KCNT1, TUBA8, ADCY2, PI4K2B, PDIA5, CDR2, LIPG, SMYD4, FHIT, ESYT2, SFMBT2, UGCG, LGALS8, KLHL33, CDK6, EFCAB13, EDDM13, DPT, PRKCQ, CNN3, SOCS1, C1QA, SAMHD1, CCNB2, OST4, ASPN, RPL29, PTPN13, VSIG1, MYADM, RPL3L, PRAMEF15, KDELR3, TMEM94, WSCD1, RGPD2, BCAS1, S100A16, PELI1, NBPF19, DIP2C, ATOX1, LRRC14B, FER, PYGL, POGLUT3, TMEM208, CAPN3, FAM107B, RBMS1, RNF145, HYAL1, DPP3, GZMK, NADSYN1, THEM4, ZNF324B, ACLY, PCSK5, FKBPL, MAP1B, RAMP3, EVA1B, COL11A2, CAMKK2, MTMR12, S100A6, FNDC1, RASL11A, PLEKHH1, ASB16, PABIR2, PPP4R1, AVIL, CLTCL1, WDR19, RPP40, TMEM200A, KNL1, ZC3H12A, RCN3, ERBB3, CNPY4, MYL9, PNMA8B, TAF15, DTHD1, FPR3, PHYH, PRRT4, BHLHE41, PAWR, KCNMB1, DVL1, CHMP1B, PRPS2, PDGFRA, BTG3, CD74, GINS3, ABHD2, SLX1A, SAXO2, FAM177A1, IL4I1, CMYA5, RUNX3, IKBIP, HTR2A, TRIM7, RFNG, ZDHHC15, EPOR, TMEM119, MAPK1IP1L, CD163, CAB39L, HNRNPCL1, SLC39A10, ACTN1, CLIP3, UBE2E2, FBXO7, ITGA9, EEF1G, CA4, TK2, NCF2, SERPINE1, TMEM243, INCA1, PLPP3, PSG3, SPEG, PIP4K2A, LYVE1, FHL1, PDGFRB, CDKN3, PALMD, GPRC5B, TNFSF13, HECA, GLA, VMA22, PABPC3, SLC35F2, NR1I3, RAB8A, PRKCB, SNRNP35, PAX3, SAMSN1, TMEM14A, P2RX1, MCUB, HEATR1, GALNT10, CYBB, SKA1, SNAI2, TOGARAM2, SQSTM1, NAGLU, TPSAB1, SHD, HTRA1, SEMA6D, CHD3, ANKAR, ZNF160, PRAMEF20, SHBG, OLFML2A, AEN, CATSPER3, HCST, ARHGEF6, ATP6AP1, STARD13, RHOQ, ASCL3, RNF135, LUM, CCR5, HFM1, TDP1, ITGAL, POLR2J, RHBDD2, DNM1, HLA-DPB1, GMFG, CPQ, KTI12, FAM246C, ZNF83, MS4A6A, FAM151B, GIMAP8, ASCC3, PRKACB, SLC31A1, TRAFD1, ACTL10, PRAMEF2, RAB13, SPAM1, CKAP4, TNC, SOX6, PINLYP, PI16, FAM111A, FUT4, PYDC1, TLR1, VIM, DDX39A, TCN2, RBM15B, DOCK11, VSX1, TDRD7, THG1L, SCARA3, LOC400499, METTL2B, PPARA, FGF18, AHCY, TRARG1, ABI3BP, RMDN3, HHAT, GDNF, KLC4, TRIB1, ANTXR2, PDX1, TXN, GBX1, RTL5, PSMD2, BCAT1, ZNF831, FERMT3, SUSD2, LTC4S, NLRC5, MLKL, ZC3H12D, ENOX1, HSBP1L1, KLHL34, MT1F, RALGPS1, PRAMEF17, OSTN, STX2, ART3, CD38, PANX1, BCAN, IFT52, CSNK1G1, AVPR2, GPR108, TUBB3, DTNBP1, SLC7A10, YEATS2, THBS1, PPP2R1B, CANT1, VPS8, IFNA21, TRIM49C, ZNRF3, ZBTB42, F13A1, KAT8, KANSL3, PROCR, PDLIM2, DNM2, MRGPRF, UCKL1, CAPRIN2, COXFA4, VKORC1, ELOVL5, TEX52, TMEM158, ADCY3, F10, TACO1, LONRF2, UGDH, SP100, WDR1, DDX50, TMEM214, PRR5, MANF, SRRM1, TRIM49B, KLF3

Column: 42003_2024_6325_MOESM4_ESM.xlsx-Sheet_2_a-Unnamed_18
Genes (1543): TCEA3, TGFBI, PNMA8A, MRPS21, ST3GAL4, IFI27L2, TRIM36, MEST, SLC22A17, BSCL2, ATP1B3, NOVA1, ESR1, DPT, CHCHD3, XKRX, KNL1, ETS1, ANTXR1, GIT2, E2F2, TRIP10, PDX1, SPEG, ADD1, TBCB, CIB1, FLNB, CDCA7L, ACTL7A, MEOX2, TTLL7, PTHLH, FDXR, SLC43A3, CTSK, SOX13, SNRNP35, LSM12, TMEM201, RBBP9, SNX18, CIROZ, NTN1, CERS5, CNN3, GREB1L, FRMD8, RPL22L1, HEG1, UQCC5, GPR176, PROS1, TRMT44, BCL2L1, MED22, GRIP2, TMEM52, MAST3, FYN, CCNB2, EBI3, RGS9BP, TRIM51, NQO1, BEX3, PTPRF, PYGB, PRAMEF4, ZBBX, MS4A6A, CASP4, GLB1, PRAMEF11, TCEAL9, RAMP3, LIPG, UCP1, MTMR12, EDDM13, CCR3, STOM, CTSS, CASP7, KCNJ3, TRIM5, RCN3, SLC25A30, COL4A2, SELPLG, GLTP, NCF2, RCC1, COL16A1, COL5A1, LARP4B, ADORA1, F13A1, ARMC10, OXNAD1, TNC, GLS, DMGDH, PFN1, CDK14, CHD3, GPM6B, ASCC3, EIF4A1, CEP85, ZFP69, SPATA19, FGF18, SYNDIG1, HHAT, VWA5A, NTM, SKA1, FHOD3, TAF11L12, SLC39A10, CAV2, SLC2A10, SOWAHD, PPT1, GNB1, LGALS12, PI4K2B, PABPC3, POSTN, CCDC80, SAMHD1, GBP2, PYCARD, DPP3, DNAJC10, MVB12A, DHX58, ZNF33A, TTC14, SIX5, PAIP2B, MAPT, NLRC5, LIMA1, BCKDK, SPP1, TNXB, LDOC1, MACO1, PEBP4, NR1H4, BRD2, MT-ND4L, BUD31, FAM107B, CDKN1A, NUMBL, CNTRL, HK3, CCNA1, REV1, CTTNBP2NL, TANC1, KDM5B, MPZL1, ARHGEF4, RAB31, GCH1, PRKACB, IGFBP7, RNF40, GBX1, CFAP119, ZNF324, UBALD2, LFNG, CDCA8, CILP, PAX6, EPB41L3, PYGL, MARVELD1, RNASEK, RNPC3, ACMSD, EEF1G, HM13, KIF3B, PDGFRB, SLC29A2, EIF5A2, AGPAT3, SPRR4, CLN5, SLC31A1, TMEM176A, STK32B, MTA2, ADAM15, TP53I3, CDC42EP5, ACVRL1, HSFX1, CHMP1B, NKAIN3, LEP, FUT8, ZNF329, PHGDH, AMPD2, ADGRG5, OTUD4, ACOT1, ELMOD1, TCEAL8, PAPLN, CLCN1, OLFML2B, CCND2, GPC3, CCDC9B, HSBP1L1, HLA-G, GNAL, PRKD1, NEK9, MLKL, ESYT2, SOD3, FAP, SEPTIN11, MFSD12, FLNA, RETREG2, MYL6, CPNE8, DLL1, DDX39A, CPT1C, AVPR2, DDC, SLAMF8, CANT1, ELOVL6, H4C9, TNFSF13, TMEM35A, GTF2IRD1, CD177, ACER3, SHKBP1, TOX, TRIM49D2, PRKCQ, EMC6, GAB1, RGCC, STX10, RAB13, IFNA21, TPRX1, RPL3L, MSR1, DSEL, CD163, COPRS, CIDEA, UBAP1, ALDH3A1, COL11A2, NANOS1, FANCF, CD74, UPF3A, OSTF1, SLC15A3, ZCCHC18, KIF5C, PBX4, MERTK, TRIM26, FAM227A, ARHGAP17, TXN, CD47, CDK4, TMEM171, TSHZ2, ATP8B4, HLA-DPB1, TOGARAM2, CALR, TPM4, SLC75A1, PFKP, DNM2, PTGIR, AVIL, HEATR1, FERMT3, ITGB2, SLC2A4, PENK, HCLS1, NR1I3, SPAG7, SCRN1, RALGPS1, CYS1, SPAM1, PRKAR2B, TAC3, PALM, METTL2B, MRC2, FRMD4A, DCLK1, WSCD1, SRRM1, FADS3, SESN3, PDIA5, PSME2, GMFG, PPL, LCP1, CDH1, CDC20, MBD3L2, NUP210, PRAMEF7, RPN1, OSBPL1A, APOB, FBN1, RHOQ, EPS8, PSTPIP1, OSTN, RPS9, PLAAT4, PAPSS1, THEM4, SLC7A10, ZNF827, PRMT2, TMEM200A, ASCL3, TSKU, CD8A, PHKG1, LSM14A, TSPAN2, SH3GL3, MAL, UNC45A, CRYZ, FUT5, PPIB, LAMB1, TMEM53, FHIT, ACOT9, PRR5, ID4, VKORC1, SULF1, POLH, MMRN2, PSMD2, PRCP, CD109, CLIP3, ERGIC3, TDRD7, ZNF525, ARHGAP45, RTL5, FJX1, FADS1, TEX52, DPY19L3, SNX7, SHCBP1, FSTL3, FFAR2, CALML6, SHBG, ITGA11, PDGFRA, CDHR4, SDSL, CD151, LGALS8, CCN2, RUVBL1, UGGT2, CNNM2, SLC38A10, HMOX2, CNPY4, LOXL3, AHR, CSNK1G1, SBNO2, ANKRD23, ERBB3, GPX8, MYO1E, PTPN13, PEF1, MASP2, HDGFL3, CD24, FN3K, PI16, LIF, NAP1L2, NIPSNAP1, ADH1C, C3, KCNN4, PARP9, YDJC, DRAM1, DOCK2, ZNHIT3, KIAA0513, TMEM179B, SFMBT2, DBNL, ZFP28, ELOVL3, DAPK1, ALG13, EBF2, CCL21, PLEKHF1, LASP1, PRSS35, ZNF728, RGS13, ATL1, SLC9A9, TUBB3, TEP1, POGLUT3, PRAMEF6, CCDC8, BFSP1, RPL29, APOBEC3G, AEN, PRRT4, VDAC3, TRIM7, HCK, MIX23, ACP5, PEG10, FBXO7, TMEM158, HCST, NMI, UBE2E2, HLA-A, SLC35F2, NT5E, MCUB, SOX6, DNHD1, HIF1A, TMC8, RILPL2, DDOST, SARDH, CBLL1, ATF5, CAMK1D, SCPEP1, PAX3, NFIX, TRIM21, PPP4R1, NCAM1, MSN, SLC26A9, ANXA2, TRAPPC3, FAM131B, PHYH, KLF4, CLTC, RXRA, FBXO5, NMUR1, VMA22, LRRC49, MAPK1IP1L, TCIRG1, GIMAP8, CHMP4A, PRELP, ABHD2, SCARA3, SH3BGRL, SS18, F10, SUSD2, ITGB3, THBS3, GNB4, POLR2J, FAM177A1, CCN3, DOCK11, NPY1R, MAPK12, ADGRL2, ASL, ACTG2, GNAI2, SEC61A1, PSMG3, LCK, CNGA1, ANTXR2, PPM1M, TIMELESS, KANSL3, DHODH, RAD18, GREB1, FHL1, PSMB8, AK4, CXCL10, AXL, MICAL1, LUM, FAM111A, ACTA2, KTI12, BCAS4, TIMP3, GLB1L, EFCAB13, PTK7, TIMP2, ZNFX1, PDLIM2, TSTD1, INCA1, ELN, SDCBP, ACTN1, IGF1, CHEK1, PI4K2A, KIAA1614, TTF2, CPQ, SLFN11, SPESP1, SUMF1, ZNG1F, ZNF324B, TFEB, GLIPR2, ATXN7L2, ZC3H12D, GNG12, YEATS2, ACTG1, PLTP, PRAMEF5, DVL1, TADA3, PRDM10, PABPC5, IFNLR1, TKFC, HPRT1, FERMT2, ENOX1, ADAM7, SPTLC2, MSANTD1, CYB561D2, GALNT7, STX2, PINLYP, LAPTM5, CNNM3, HLA-DMA, HACD4, DDAH2, NLRC3, ZNF445, APOL4, PCDH18, TRAFD1, PZP, ANO9, CD99, GP1BA, MANBAL, ARHGEF16, DTX3L, IQCF5, TRIM22, TNFRSF19, LRP1, GLT8D2, ZBTB42, MS4A7, CMTM1, COL8A1, TSSK3, BAG1, LASP1NB, RAB8A, ECM2, MAGED4, PIF1, GAS7, CD248, BOK, PPP2R1B, LZTR1, FAIM2, SORBS2, CDR2, MAP1B, PABPC1L, ELF2, PLA2R1, GFUS, CNN1, RASL11A, SLC6A1, ARF3, PDCD6, GPLD1, OXTR, TNFSF14, NBPF19, SIVA1, DIP2C, FPR3, ARHGDIB, FAM216A, CREBBP, EMP1, TAGLN2, COL1A2, C1QA, SPDYE18, DALRD3, NUTM2A, FAM162B, PNMA8B, ETV5, HNRNPCL2, DNAJC5B, ARHGDIA, AMPD1, GDNF, IFNA4, USP5, EPSTI1, PTPRD, FUT4, LPCAT4, CKS2, CA5B, RBM15B, CTSZ, CNRIP1, KRTAP4-11, CKLF-CMTM1, LIX1L, MS4A4A, ALDH18A1, FST, FAT1, HSPA1L, PTPRK, ASB14, RASSF2, ATOX1, ACTC1, PCDHB2, AIP, ACKR3, AEBP1, TASL, MT-ND5, C11orf96, TACC2, MED24, PRAMEF20, CFAP126, IL1RAPL1, RAB27A, STK39, LPIN2, SRRM2, PDE8B, CETN2, TUBB6, TMEM119, TAF15, ELOVL5, ADIPOQ, EPOR, RAB22A, KAT8, VIM, RIC8A, LRRC30, VAT1, RORC, CD82, HTR2A, NT5DC2, TNFSF15, LGALS2, ZNF658, DNM1, ACTMAP, IER3, CECR2, IL10RA, PABIR2, IKBIP, FAM151B, THBS1, PGM1, P2RX1, PRAMEF9, SPTAN1, SRPX2, CERS3, TCF7L1, RUNX3, PLS3, PLVAP, CYFIP1, PRAMEF12, MTG2, CLIC5, SHD, LGMN, HLA-C, C1orf54, PRAMEF17, ATP11C, CEP350, ELOVL1, LIPA, STT3A, CAMKK2, ZNF160, UBAP1L, GSDMA, BEAN1, LRCH1, GDF10, CCDC83, CMYA5, LOXL2, MYO1B, MTA3, RHOB, LTC4S, BTN3A2, TMSB4X, RGS1, BCR, ENAM, HLA-B, ZNF831, SELP, ANKAR, OST4, NAP1L3, DIRAS3, TMEM243, UGDH, S100A6, OS9, CGNL1, SPTBN1, KYNU, RAI14, ARL4C, MBD3L3, L2HGDH, MRGPRF, ACTB, SLC37A1, CA4, VASH2, MAPRE1, COL4A3, PAWR, YWHAQ, BHLHE41, LY86, STARD13, ANKDD1A, CRIP2, LTBP4, DYNLT3, EMC9, P3H3, SETBP1, ALDH1L1, ABRACL, ENTPD5, KLB, VSIG10L, ENPP5, FBXO33, SERTAD4, BTG3, S100A3, ESRRB, GOLGA8T, FAHD2B, NFRKB, C14orf119, TIFAB, DDAH1, NYAP2, CCR5, RAB6C, SLC34A2, SLC2A3, COXFA4, SLC25A14, VSX1, INPP5J, FYB2, TWSG1, ART1, ARHGAP25, ATP2A3, RAB8B, MFAP4, SQSTM1, DYRK1A, PRUNE2, LYVE1, KCNJ11, SPRING1, ABLIM2, PLGLB2, TPSAB1, ADA, CAPRIN2, SACK1D, PXDN, TRIM59, ZNF83, CHRD, ARL3, SEC14L5, NCOR2, PLCL1, PPP1R12B, WDSUB1, TYMS, CCER2, PINX1, MBP, EIF4G1, SLX4, LEUTX, NT5C1A, SST, BCAS1, GINS3, STX6, ARPC1B, CASP1, RBM28, APRT, KLF3, OSBP2, TFPI, COL4A1, C1D, TACO1, MYH11, GH2, RNF145, TRAF5, CDC7, BIN3, TRARG1, HPN, LITAF, ARHGEF6, HDC, DBP, MEX3B, C1QB, FBXO40, CHAD, FCER1G, ATP8B2, CRISP2, ADD3, UGCG, SIMC1, NEK3, RASAL3, TMEM176B, TMEM45A, MAMDC2, ZNF552, CEACAM1, CDKN2A, VWA8, RGPD2, RIPOR1, KCND1, TLCD5, PAMR1, IFIT5, MT1M, FXYD6, HEY1, SND1, C1QC, CAPN3, PRRX2, CCL5, LACC1, FOXC1, SGPP1, PGAP4, TMEM94, ZNF343, TRIM63, PLAU, SFRP1, GALNT10, MANF, ADCY3, SNX17, GPR157, KCNC4, CADM3, PRTFDC1, WDR1, MPEG1, ITPR1, ATP1B1, MPPED2, CALD1, MYLK, MUC22, LRRC57, WHR1, DBN1, ANGPTL5, STAB1, MARCO, AIF1, PPP1R18, HYAL1, P4HA2, BUB1B, PRAMEF27, MYL4, LPP, SYBU, ARRB1, PRPS2, LENG9, MAN1B1, SLC29A3, CMTM6, IFI27, FANCD2, TIMP4, LAMA2, TDP1, CDKN3, HFM1, STAT5A, GALNT17, KCNC1, EIF1AX, LMNA, ARMCX1, OGN, CYBRD1, TIAM2, CAPN8, CREG1, GZMK, RBBP8, TUBA1A, NUP93, TLL2, PHF7, RCE1, PCSK5, HIGD1B, PSD3, DENND5A, TPGS2, RIC3, CAB39L, ZNRF3, GTF2E2, RNF157, GEM, RFNG, CORO1B, PYDC1, MT-CO3, TMEM135, VPS28, A1CF, UNC93B1, SACK1B, TSHB, NGFR, C1QL4, CBR3, DUSP26, ZDHHC15, SOCS1, NPTN, ACTL10, CFAP184, CSRNP2, GALNT16, CD48, CD38, ZNF100, TRIB1, GAS1, PTGS1, PTGER3, AFAP1, CD164, PROCR, FGD5, THBS4, SNAI2, PUM3, MYO1G, COBLL1, GTF2IRD2, HIF3A, DERPC, SLX1A, TK2, GNAQ, NODAL, H3Y1, KRT7, RBMX, TPSB2, PELI1, TCN2, SLC26A3, ZSWIM6, IRAK1, TYRP1, MKKS, TPP1, ATF6, CSRP1, MGST1, CFI, RND3, ARHGAP1, TSPAN4, CIDEC, SEC23B, ARMC2, CBL, MN1, CATSPER3, VIT, PANK1, EBLN2, ARPC5, CLU, SF3B5, WLS, FER, STMN3, ARL6IP5, HCAR2, OLFML1, EDIL3, CNNM4, SLIT3, KRTAP19-3, TOP2A, SAMSN1, LPAR1, KLHL38, SEC61B, CDK6, GPR17, IRF9, RSU1, MAP10, PLCXD2, SCARA5, DEFB103A, SOWAHC, GZMA, ARSD, LRRC20, PID1, SAE1, NEU3, KLHL34, XPO6, RUBCNL, C13orf42, AQP4, CYTH4, AMIGO3, MGP, SLC11A2, POGLUT1, CLBA1, NTRK2, THG1L, PSG3, SERPINE1, USP3, SYT1, PICALM, KPNA2, FKBP10, ASB16, TMEM26, DCAF12, ATP6AP1, CYP3A43, TMEM208, AGRN, IL4I1, LRRC14B, DOK3, PRAMEF15, RAB11FIP5, ADCY2, ZC3H12A, EFCAB7, RGS3, MYH3, MLF2, PGF, EBF1, FAM180B, BIRC5, GID8, UBE2Q2, FSD2, SYN2, COL4A5, MICAL3, SRSF8, IL34, KIF11, EVA1B, RAB32, TLNRD1, ABCC6, HSPA5, IQGAP1, BCAM, SLITRK3, PRAMEF26, ANLN, SLC71A1, SESTD1, SYT11, MACF1, CD209, KCNAB1, KCNMB1, KLC4, RERE, PMM2, KRT25, COL4A4, RBM38, CHAMP1, COL12A1, NNMT, BCAN, MTPN, SOCS3, HNMT, ART5, SIT1, PRKCB, DLG3, ACTR3, STXBP2, ZNF761, NTN4, SGMS2, DENND2C, PLPP3, GLIPR1, SFRP2, COTL1, FAM246C, PHLDA2, RBMS1, MT-ND1, LGALS1, MYOF, TNFSF12, PPARA, PRAMEF19, SH2D4A, KCNT1, RERGL, CHFR, TENT5C, INPP5F, BTBD9, C3orf49, FAM24B, ITGA9, RPS17, TMED9, USP11, COG5, IRF8, CSNK2A2, AP5Z1, TXNDC5, CDC25B, KCNK9, ART3, XKR4, PIK3CD, PRKACA, ARL13B, VPS8, ATP1A1, TRIM49C, TRIM49B, ODF2L, ADGRA3, RAB34, DNMT1, NR2F2, TOX4, THY1, TESK2, SLC9B2, PANX1, ARHGAP22, TWIST2, PTGFR, FNDC1, ORMDL2, CCDC167, ZNF35, ACLY, RHBDD2, VSIG1, CLK3, CDH6, C1QTNF4, PTMS, PHF19, MYL9, NANS, NCF4, BCAT1, MT1F, PLA2G4A, GBP1, HTRA1, CALHM2, SLC35D2, ELANE, C1orf116, ZBED6, TNIP2, PPP1R3G, RMDN3, CHST15, CD44, USP6, OLFML2A, DTYMK, SLC39A11, OAZ1, SIGLEC14, SLC37A3, CD70, KIRREL1, GNG2, FSTL1, ASB10, EIF4A3, LINGO4, SIM1, SPON2, FBLN7, PRAMEF14, LGALSL, CPA3, CKAP4, SMYD4, MT-CO2, TUBA8, CNTN3, ACKR1, FKBPL, TAGLN, DDX50, GPR132, GFPT2, RNF26, CFAP53, NOX4, SLC35E2B, PALMD, ITM2A, LGALS3BP, WNT4, PLXNB2, TAPBP, EPB41, BTK, SYT13, HOXA11, MRC1, C8orf82, FHIP1A, TRMT61A, TNFRSF13B, KIAA1755, RIMOC1, CRYBG3, S100A16, ASAP2, PRICKLE2, RPP40, RNF135, PRAF2, GPR108, ADGRL3, PELI2, ACOT7, NMB, HECA, SAMD4A, DDR2, ITGAL, MAN1A1, PLEKHH1, CYP26A1, TMSB10, VASN, DNASE1L3, ABCC1, TMEM132C, PDIA4, CEP15, RACGAP1, FBXL2, KCNE4, EZH1, ADM5, RSKR, CENPH, CYB5R5, LBH, TGIF1, PEPD, MPV17L2, HLA-DQA1, LONRF2, PNMA1, IKBKB, UCKL1, FAM50B, SHISA5, NPC1, SECTM1, HNRNPCL1, PRELID1, ADAMTS5, IFT172, SEMA6D, UBE2L6, CAPN2, SQLE, TMEM238, CORO1C, STEAP2, DEFB129, BEND5, HSD17B11, SAXO2, CARMIL1, GUCY2C, JOSD2, RYBP, MGAT2, SCN1B, UBLCP1, SRPX, IFT52, ADSS1, ASPN, CLTCL1, MYADM, UBE2J1, DOK4, SGCA, RASSF5, MS4A14, ASB18, BEX1, C3orf70, TCEAL7, ISYNA1, VAMP1, GAL3ST4, NAGLU, PDXDC1, DTNBP1, CYBB, PRRG4, ZMAT3, TCF7L2, FAM171B, PIP4K2A, UBE2Z, CCDC6, PBK, ABI3BP, RAI2, STAT6, C2, PRKX, PLD1, S100A10, WDR19, CACNA1S, ZDHHC1, CORO1A, CHRDL1, PLEKHA1, SLC35C1, ARHGDIG, UNC119B, PABPC1, MYO1H, IFNA7, TLR1, KLHL36, APMAP, CPHXL2, LAMTOR4, CAV1, ZNF600, AMY2B, LYZ, SYTL2, CEP170, TNFRSF1B, DHRS11, C1QTNF12, GPR137B, KDELR3, NADSYN1, PLEKHG1, VASP, PDZD11, PLIN1, PRR33, ITM2C, FAM171A1, GLA, HLF, ATOH8, KLHL33, DTHD1, SPSB4, SP100, PKD2, CRTAP, GPATCH8, SPDYE12, ZNF28, APEX2, PARVA, DDN, EEIG2, PCDHB3, KLF6, NECTIN2, FIZ1, USHBP1, CSKMT, GXYLT2, GPRC5B, DOK7, CES3, NR3C2, DOK2, ARPC4, AHCY, PRAMEF2, NCOA7, TMEM14A, CNKSR2, C1S, CHRND, RAP1GDS1, TMEM214, ODAD4, MEDAG, NCAPG, EEF1B2, CRABP2, LZTS1, DYNC2H1

Column: 42003_2024_6325_MOESM4_ESM.xlsx-Sheet_9-Sheet_9_Nuclear_Envelope_Transmembrane_Proteins_NETs
Genes (372): PKP1, CHP1, CLTC, ZMIZ2, SLC25A3, RTN2, SERPINH1, UQCRC2, SLC25A11, PCYOX1, ALDOA, SUGP2, MYORG, TMEM38A, CASQ1, ACTN4, CAND2, ASPH, TM7SF2, DNAH11, PTGIS, MDH2, DHX9, OBSCN, SRSF1, SRRM2, TLN2, RPL15, PGM1, NUP133, AHNAK, RANBP2, TUBA1A, NUP205, TMEM120A, CAMK2A, UQCRC1, FABP4, NRM, H2AX, PFN1, NCEH1, SF3B1, PRSS3, CCAR1, CEPT1, FGB, NDC1, SLC22A24, DSC2, ATP5PO, SLC39A14, ZC3H18, AKAP6, COL6A3, MYBPC2, FBN1, NCLN, RPN2, SLTM, NOLC1, SRSF11, SGCA, NPM1, PELP1, CAVIN1, UBC, DTNA, TUBB4B, SLC25A12, MACROH2A1, NOP58, VIM, EIF4A1, TMX4, CPT1B, MYH11, H4C15, KPNB1, CYC1, RBM39, PCBP1, COL1A2, YWHAZ, TMEM53, MYOM2, HNRNPA3, SSR1, ACE, NUP160, PFKM, SMPD4, LMNB1, TKFC, IPO9, FYTTD1, TDRD9, AAAS, NNT, NOL9, TNNT3, KPNA1, DMD, MYH8, FHL1, PHKA1, H2AC20, HNRNPA2B1, NUP93, TPR, PGK1, EFTUD2, MB, NUP155, MYL1, RPN1, U2SURP, SPDYA, RMP64, SCAI, DDX3X, HADHA, PLEC, NDUFS3, KPNA6, TMX3, MYH9, HRC, YWHAE, TUBA4A, UBTF, MYBBP1A, PLPP7, HNRNPM, ASPN, SGCG, COL6A2, TYSND1, POSTN, FBL, TUBB6, TUBB3, ACTA1, COL6A1, SUN1, SAR1B, URB2, TGM2, COL15A1, CDS2, VWA2, TMPO, ACTG1, PPIA, RPRD1B, FHOD1, SYNE2, KPNA4, RYR1, FLNB, RETSAT, PYGM, HNRNPU, ERG28, SYNE3, THBS4, EZR, FASN, COL3A1, EMC1, ERGIC1, CRYAB, MYLK2, PRELP, FLNA, EHD2, PRPF8, RNF213, SGCD, TMEM209, SURF4, DUSP3, DHRS7C, H2AZ2, SPTB, NUP210, PLIN1, CAVIN4, SYNE1, DERL1, SLC4A1, WFS1, INTS1, WDR43, SRSF3, PRP4K, SLC37A4, DCN, PRPF38B, CISD2, CAV3, MTCH2, TEX10, HSP90AB1, AGL, RNPS1, ENO3, NAT10, TMEM109, EEF1A2, SRL, HSPB1, MSN, ENO1, PHKB, EEF2, TOR1AIP1, SCCPDH, RPL18, HHATL, ATP5F1A, INTS13, OTULINL, STING1, COL12A1, RBM47, TMEM70, CAND1, H3C13, CENPV, RPS18, H2BC8, TSPAN15, SYPL2, RPS5, SRSF4, MYO1C, CCAR2, PRG2, SCARA5, HSPA8, RRP12, COL1A1, KLHL31, ACSL1, TCHH, MFAP4, HMBS, H2AC21, ERLIN2, CAV1, IPO7, NUP188, EEF1A1, LMNB2, TUBA1C, COL14A1, ACTN2, TUBB, CACNA1C, DSP, TMEM201, NUP98, FMOD, AMPD1, NEDD4, WDR33, LDB3, GYS1, WDR75, JPH2, GPI, CKAP4, NDUFS1, MCAT, YWHAG, TPM1, RBM25, KLHL41, TMEM14C, ATP2A2, TRIM72, SUN2, FN1, UTP15, MTDH, ACTA2, BANF1, ARL6IP5, JUP, HBB, RNF121, ELN, ATP5F1B, PCYT1A, RPL6, HEATR1, LAMA5, MOSPD3, DYSF, CSE1L, TNNC2, H2AC1, PHB2, XPO1, PGAM2, TLN1, PLAA, PKM, SLC25A4, CANX, APH1B, KCP, LEMD2, COL4A2, CKM, VKORC1L1, CAPN1, LAMC1, UTP20, TFIP11, TMEM74, EMD, MYH2, LPGAT1, ATP1A2, LEMD3, PNN, DNAJB6, SLC25A22, LAMA2, SMARCC1, SPTBN1, HPRT1, TOR1AIP2, LMNA, ARL6IP6, TMEM43, COXFA4, POLR2A, API5, LBR, NUMA1, LDHA, ANXA2, RPL7, HBA2, SAMM50, DES, MYH7, MYH4, MYBPC1, SNRPD1, NOC4L, HNRNPK, LAMB1, BGN, AQP1, EEF1G, ANXA6, SNTA1, KDM3B, MYOM1, U2AF2, ALG2, DNM1L, CTDNEP1, NOP56, FABP3, NEB, MYH1, ANXA11
